Paper: PMC9712627
Source: Rummagene, which extracts columns of genes from supplementary tables. Genes are given as human symbols even where the study used another organism, and not in the table's order.

Column: supp_gr.276409.121_Supplemental_Table_S3.xlsx-Pooled_microglia_mLATE-Unnamed_0; supp_gr.276409.121_Supplemental_Table_S8.xlsx-Microglia_gene_sets-mLATE_Vermeulen
Caption: Supplemental Material
Genes (181): MAMDC2 APBB1IP RTN1 DOCK1 LYST USP6NL CA8 ASMTL PDE9A HCK PGBD5 MT-CYB CPNE8 IGF1 MS4A4E RECK FRMD4A AKAP17A SESTD1 HTRA1 ST6GALNAC3 C3 NDST1 IRS2 LRRC39 ZMYM2 MTSS1 RTTN GTPBP6 IPCEF1 TPRG1 SLC25A29 CACNB4 PAK1 WIPF3 DHRSX APBA2 CEBPB CXCR4 NPC1 B2M RPS6KA3 MT-ND3 NHSL1 BMPR1A RSRP1 SAMD4A CGNL1 SOX5 A2M GLCCI1 FAM149A CARD11 PEBP4 EML1 GRAMD4 SDK1 ABCC6 WDFY4 ALOX5 CACNA1A FAM110B ABCA1 ST6GAL1 APOC1 PLAUR ZMAT3 NFE2L2 FOXP2 PTPRM CTSL ROBO1 ATP8B4 SRGAP3 ABCG1 RGS16 MEIS1 SND1 ITGB5 FCGBP STRBP SHROOM3 GRID2 IL15 KIF1B CYFIP1 NPAS3 S100Z ARAP2 CDC42BPA FKBP5 SLC25A6 SLC43A2 PARD3B SLC22A23 ZNF804A CACNB2 PAQR5 ABCC4 RBFOX2 ZNF331 TNFRSF21 SLC44A2 P2RY8 IL3RA MBNL1 MT-ND4 SLC9A9 AKT3 ZNF710 MMRN1 IQGAP2 MRC1 SGPL1 PDE4DIP TBC1D14 ESRRG PFKP PSD3 ADAM28 TGFBI HEG1 MYCBP2 PTPRE SNTB1 RALGAPA2 SAT1 PLEKHG1 CD99 KCNQ3 MT-CO3 MT-ND1 CACNA1D CEP112 MT-CO1 SCIN MT-CO2 PCNX2 GPR183 ITGAL TMEM163 FCHO2 PLCXD3 ZFYVE9 RAMP1 RHOH GNG7 SRSF7 CPED1 KBTBD12 ARL4C NCKAP5 CECR2 CD226 HS3ST4 KCNIP1 MT-ND2 TMEM176B SCMH1 ADGRD1 DYSF UTRN APOE CYRIB DOCK3 LILRB4 ZFYVE28 MTUS1 FOSL2 DDB2 MCF2L AFAP1 ALPK3 LITAF CABLES1 RORA DSCAM FOXP1 CSF2RA TMEM71 SLIT2

Column: supp_gr.276409.121_Supplemental_Table_S5.xlsx-mLATE_genes-MyList; supp_gr.276409.121_Supplemental_Table_S5.xlsx-mLATE_genes-Gene_Symbol
Caption: Supplemental Material
Genes (181): ALPK3 APBA2 MTSS1 KIF1B IGF1 SLC9A9 RGS16 GLCCI1 CGNL1 CD226 TMEM71 RPS6KA3 B2M FOXP1 MMRN1 PLEKHG1 MT-ND1 SLIT2 IRS2 APBB1IP SAMD4A CEP112 MT-CYB RECK WDFY4 NPAS3 GPR183 TGFBI HCK TPRG1 SND1 KCNIP1 SGPL1 DOCK1 APOE CYFIP1 CABLES1 DOCK3 CPED1 MT-ND2 CTSL BMPR1A A2M SNTB1 CACNB2 ITGAL ABCC6 PAK1 LITAF MTUS1 CYRIB ESRRG ST6GAL1 MBNL1 TBC1D14 MT-CO3 DYSF RALGAPA2 SHROOM3 ARAP2 SCMH1 GRID2 FOSL2 ADGRD1 FKBP5 HTRA1 NDST1 ITGB5 IL15 WIPF3 GTPBP6 ZMYM2 FOXP2 ZNF331 CXCR4 SLC25A29 GRAMD4 FAM110B FRMD4A CACNA1A SRGAP3 EML1 AFAP1 SRSF7 CEBPB LRRC39 MT-CO2 CARD11 DHRSX ARL4C USP6NL RTTN ZNF710 TMEM163 CACNA1D PAM FCHO2 HS3ST4 LYST ALOX5 UTRN SDK1 MRC1 ZFYVE28 ROR2 RBFOX2 PAQR5 CDC42BPA NCKAP5 GNG7 S100Z PARD3B FCGBP TNFRSF21 PDE9A KBTBD12 MT-CO1 HEG1 SCIN C3 APOC1 MAMDC2 ASMTL MS4A4E SLC44A2 CSF2RA ZFYVE9 PDE4DIP DDB2 PLCXD3 PTPRE PTPRM MT-ND4 SOX5 DSCAM PEBP4 ADAM28 SLC43A2 CPNE8 ST6GALNAC3 PSD3 IQGAP2 CACNB4 SLC25A6 PLAUR PGBD5 TMEM176B PCNX2 RAMP1 ABCC4 ROBO1 P2RY8 NFE2L2 RHOH ATP8B4 AKAP17A SLC22A23 NPC1 IL3RA RTN1 CA8 SAT1 ZNF804A IPCEF1 CECR2 ZMAT3 NHSL1 STRBP PFKP MCF2L SESTD1 CD99 KCNQ3 MT-ND3 FAM149A MEIS1 LILRB4 RSRP1 ABCG1 AKT3 ABCA1

Column: supp_gr.276409.121_Supplemental_Table_S8.xlsx-Microglia_gene_sets-Stressed_microglia
Caption: Supplemental Material
Genes (24): H2BC11 JUN RHOB H2BC21 RGS2 HSPA1A DUSP5 H1-2 H2AC6 JUNB BTG2 SLC2A3 H2BC5 H2AC19 TEX14 DDIT4 DUSP1 UBC HSPA1B HSP90AA1 BTG1 H2BC8 RGS1 FOS

Column: supp_gr.276409.121_Supplemental_Table_S8.xlsx-Microglia_gene_sets-SalaFrigerio_HM
Caption: Supplemental Material
Genes (171): CALM2 INPP4B PLXNA4 TANC2 TAB2 WASF2 KLF3 SNN SLC16A6 MTCL2 UPK1B ADAP2 HERC2 COL27A1 CD164 CCR5 INPP5D BIN1 SLCO4A1 DDX5 RTN4RL1 FGD2 DUSP7 PGCKA1 CLK1 ARHGAP27 IL7R SCOC FSCN1 ASB2 LYN ROGDI ABCA1 SESN1 GPR34 SRSF5 RAB3IL1 ARHGAP4 FCHSD2 STING1 LST1 RBM39 RNASE4 MEF2A MPI SLC29A3 GRAP CEP68 RGS2 PDE3B CHD9 SEMA4B IL6R MAF FAM110A IFNGR1 AKNA MTUS1 P2RY12 SCAMP5 CD33 SALL1 TXNIP ITPRIPL1 GLUL IVNS1ABP EPB41L2 SCAMP2 PLOD1 BANK1 LTC4S LPCAT2 FRMD4B PMEPA1 SERINC3 SON C1orf162 ABHD15 SLC2A5 PRKAB1 CSF1R TPST2 MGAT4A SRGAP2 UNC93B1 SLC40A1 NFAM1 P2RY13 DOK3 PRKCA DUSP6 IL16 PRMT2IP CX3CR1 ENTPD1 LRRC3 NTPCR STAB1 ZFP69 CMTM6 CYTH4 MARCKS ADRB2 EEF2K RPS6KA1 RSRP1 CTC1 FRMD4A DOCK10 NAV2 PTGS1 BIN2 CSMD3 ALOX5AP RHOB PTAFR DIP2B TGFBR1 ADGRG1 SLC7A8 SELPLG PLD4 PICALM EEIG2 DAPP1 LPAR6 GP9 CMTM7 F11R PAG1 MFAP3 IL10RA ELMO1 MED12L ITGA9 GOLM1 DOCK8 TCF7L2 MTSS1 LGMN TMEM119 CTTNBP2NL LRBA OLFML3 BMP2K SLC1A3 CKB OPHN1 SLCO2B1 TJP1 SPARC COMMD8 GNA15 PDLIM4 SH2B3 LPCAT3 SERPINF1 TSPAN18 NUMB DOCK4 SSH2 PLD1 ABCA9 CRYBB1 ENG SUSD3 QKI HPGDS ZFHX3 NRIP1 RGS10

Column: supp_gr.276409.121_Supplemental_Table_S8.xlsx-Microglia_gene_sets-SalaFrigerio_ARM
Caption: Supplemental Material
Genes (131): CTSS HLA-DQB1 GUSB LY86 ENO1 GOT1 EGLN3 TSPO TREM2 DNAJB14 EGR2 SPP1 LDLR ATF3 LPL KIAA1217 NDUFA1 COX6A2 SOAT1 INF2 ST8SIA6 RPL41 ANXA5 CH25H ST14 ACTR3B LGALS3BP FAM20C TYROBP CTSZ CSF2RA MYO1E ARHGAP26 CD74 SLC16A3 IGF1 CCL4 SLC11A1 BAIAP2L2 APBB2 PTCHD1 C3AR1 CD48 APLP2 SLC2A6 KCNJ2 CPQ NPC2 EFR3B LGALS3 RPL23 CD83 ANKH DGKZ FABP5 RPL19 RTCB EPHX1 RPL32 ANXA2 ARHGAP24 CADM1 ATP6V0D2 CRLF2 CSF1 RPL10A FAU RPS20 MYO5A SCPEP1 TLR2 NRP1 GPI PKM PLD3 PLEK PEA15 TTYH2 PLEKHH2 LDHA CAPG RAMP1 GPR65 GCNT2 GPNMB RPS5 FGR CTSB APOE PLEKHM2 RAB7B HACD2 NCEH1 CD63 CXCL16 AXL DPP7 SLC2A1 CTSA DKK2 PLAUR ITGAX SERPINE2 HPSE CD274 B2M CD72 TPD52 P2RX4 HEXA SULF2 IFITM3 RPS16 GAS2L3 LRPAP1 TNFSF8 ADSS1 RFTN1 RPS14 MAMDC2 MILR1 CD34 BHLHE40 CD9 HIF1A LY9 CSTB CREG1 RPLP1 FLT1 ACACA

Column: supp_gr.276409.121_Supplemental_Table_S8.xlsx-Microglia_gene_sets-Prinz_CAM
Caption: Supplemental Material
Genes (6): SIGLEC1 STAB1 LYVE1 MRC1 F13A1 CD163

Column: supp_gr.276409.121_Supplemental_Table_S8.xlsx-Microglia_gene_sets-Cytokine_Response
Caption: Supplemental Material
Genes (11): CCL3 IL1B CCL4 IL1RAP CCL4L2 NFKBID IL1A CCL2 IL4I1 CXCL8 IL6

Column: supp_gr.276409.121_Supplemental_Table_S8.xlsx-Microglia_gene_sets-AGE_UP_MICROGLIA
Caption: Supplemental Material
Genes (190): PTK7 GPR141 TVP23A ZNF391 A1BG FAM241B CHST13 GYPE TAC3 CERS1 IL15 NFIX HOXB2 ADGRG6 CRACR2B PCDHGA8 IGF2R SLC4A8 UGCG SULT1A1 PSTPIP1 TMCO6 ARL4C PCDHGA4 HOXB7 ZNF804A TDRD15 TNIP3 CLIC2 ADAMTS15 LTBP3 HLA-DMB ZNF660 TPBG TMEM204 ASAP3 ATP2B4 PTPN22 AHNAK NME8 NAALADL2 GAS2L2 PCDHGB3 PMFBP1 PPP1R3C MS4A6A CYP4V2 PLXNC1 NFIA GPR155 B3GALNT1 CEACAM1 APOL3 HOOK1 VWCE STARD13 MT-ND4 CALHM2 CLEC5A SNAPC1 VEGFA LZTS2 MT1X DOCK5 UACA TMEM26 NRP2 SCML1 THRB RNF144B TBC1D10C TNFRSF14 EPS15 DUSP22 MCTP1 DOCK1 NXF3 NLGN2 FBXO16 MT-ATP6 PCDHGB2 GGT1 DDO SPON1 IRF4 EMP2 ARAP2 TGFBI SLC9A7 ROBO4 NFE2L3 RBPJ ENPP4 TEC FOXP1 B3GNT7 NDST1 PTH2R PNMA6A FAM168A RUNX3 PCDHGB4 GSAP DDHD2 GNG12 SLC2A10 PARP3 AGAP2 MT-ATP8 SMARCD3 ADGRA3 IQGAP1 CCDC149 SPATS2L USP43 TRPS1 ACAP1 MYO1D CLEC2B AIM2 CHML ESR1 PRKCZ TNFAIP2 MEGF9 RHOBTB3 SEMA4A PGM1 PATL2 RIC3 PCDHGA5 GALNT6 GPRC5C ADGRB3 PPP1R1C RBP7 SARM1 PPIL3 SULT1C4 TCF4 DMKN TMEM71 ALOX15B OBSL1 SH3PXD2A SLC5A5 KDM3A CFI CD163 PCDHGA6 DEPP1 CDH3 GBP2 PCDHGA2 CYP27A1 CPNE8 LTBP2 FRMD4B SPATA9 ZNF334 KCNN4 ACCS CES3 PTK6 SOX13 ST6GALNAC2 NRP1 ENTREP1 PCDHGA7 ADAM21 GCNT4 CPAMD8 FPR3 CXCR4 PPT2 MS4A4A TXNRD3 CRTC3 CCDC85C TFAP4 VENTX PBX3 TMEM65 BAHCC1 CACNA1F PLEKHG3 P2RX1 GBP5 HEATR4 ABI3BP

Column: supp_gr.276409.121_Supplemental_Table_S8.xlsx-Microglia_gene_sets-AGE_DOWN_MICROGLIA
Caption: Supplemental Material
Genes (335): GPN3 ATF7IP2 TMC7 PFN1 ALPK3 JAKMIP2 MED12L GCNA EDC4 CIMIP2B MOV10L1 FSTL5 PDLIM7 CROCC DHRS9 MFSD6 RBM19 CRACD HTRA1 STAG3 OLFM1 RGS10 SLC15A4 LIX1 CNKSR3 CPLX2 CNPY3 DLG4 APP PDZRN4 NACC1 CSK CRACDL TRPM4 NEFH IST1 TLN2 AGMAT PAQR5 LRRC7 HECW1 CLEC17A ARL6IP5 IRF9 CTLA4 VSTM2A PLVAP GPSM1 PGAM2 MCF2L PLEK LPIN2 TYK2 SH3GL2 PRRG4 FAT3 PKN1 CFB ACP2 GNAO1 ARAF ACSL6 SPTB CBFB PAK3 MAP1A RPH3A KHSRP VDAC1 APBA2 TADA3 IL6R ME2 QRFP TANC1 TARS1 ORMDL3 CCAR2 ZNF454 PTPRD KALRN IGF2BP3 DENND4B CFD FGL1 AARS1 KLRD1 KLHL33 CACNG4 CYP4F11 GNAS MOBP MEA1 PRPH2 RASAL3 ADAM23 GLO1 DPYS SIRT7 PSAT1 IFNGR1 BROX UPF1 LAT2 CCM2L PARP1 RGS7BP SLC16A8 MEIS1 FTL ADAM17 PLPP7 DOT1L PHGDH C2 SHANK3 LPAR5 FAM81A CNTNAP4 IKZF3 DLC1 NFAM1 PIH1D1 CORO1A NAP1L1 CACNB4 PLP1 C1orf54 NEFL PRRT3 RCN3 CECR2 ADGRE5 PTBP1 GET3 DHCR24 UTP6 MAP2 RASAL2 ASS1 COTL1 ZNF418 TCIM RNPEP MLC1 RILPL1 EIF5A2 CAMTA2 ACIN1 C1orf21 ARAP3 SNTG1 CLIP2 RHOBTB2 RIMS2 LPAR1 FBXO17 KIF5C RTTN HBA2 GTF2I OLFML3 SEMA7A TMEM132B PLSCR4 PPP2R2C MSLN SELENOW MTCL3 SERPINF1 JPH3 HSPB8 MEF2C HDAC5 RASGEF1C TBK1 RBM10 SIRT2 HGS LASP1 NEGR1 TLNRD1 GLYR1 H1-1 ROBO2 ILDR2 MAST3 KIF5A TRIM58 TREML4 SELENBP1 PRLHR GFPT2 AFAP1 IL18BP TMEM200C LIPA TES COLGALT1 PLPP1 ARPC1B ARHGEF17 FTCD DNALI1 FAM13C CNPY4 SCG3 SLC12A4 HBA1 PINLYP RASSF10 MIGA2 CNN3 HSPA4 MEX3A ARPC1A ERICH5 NAA20 NTRK2 FAM174C TEX30 TRAPPC14 NCKAP1 CMYA5 LRIG1 CCT5 U2AF2 GPR17 SAMSN1 TLR10 INPPL1 E2F6 ALAS1 ATP2B2 ETS1 PI4KB ICAM3 CAMSAP1 STXBP2 MST1R EPB41 APBB1IP SHMT2 GPR137B FUT1 GDI1 VASP P2RY12 LILRA4 KIAA1549L ZSWIM8 ABR PDPN KCNB1 LY6K PPP1CA RHOXF1 STEAP1 TLN1 PNPO CHTF8 MLIP CD53 RIMS1 BRINP2 GAK GAREM2 PEX6 CTNNA2 ZBTB8B PSD3 ALDH16A1 MADD STK17A CHST1 MRC2 FGF1 LAPTM4B CACNA1D PPP2R2B ZNF385B BCAS1 ZNF536 EFEMP2 CCT3 ZCCHC2 ZIM2 PARP16 POPDC1 SNX3 PDZD4 CKB NRXN1 KANK2 MILR1 CYTH3 CAMK1 GPCPD1 SLC4A1 CDH12 TAF6 MORN1 GNB4 DPP9 MEIKIN PLPPR4 CACNB2 SEMA3C FIGN CDH19 LONRF2 TELO2 PRICKLE2 ARID3A EVL ZNF586 PPARG ADAMTS4 CAP1 E2F4 IPCEF1 CCDC182 ATG4B CCDC89 ITGAL SLC1A2 KCNA2 TSR2 TFPI CHL1 EMILIN1 SRRT PSMD8 CD180 DSCAM

Column: supp_gr.276409.121_Supplemental_Table_S8.xlsx-Microglia_gene_sets-AD_traj_early
Caption: Supplemental Material
Genes (220): WWOX IKZF2 HAMP SETBP1 PLPP1 TCF7L2 TNFRSF21 HK2 TFDP2 SLC35F3 TMEM163 NEXMIF FKBP5 KLF12 ZEB1 IGSF21 RHOH IRF8 GALNT7 PRTFDC1 IER3 SERPINB9 AMN1 KCNK13 WNT2B H1-10 CYTL1 DIPK1A KIF26B CYSLTR1 SLC8A1 C12orf42 AFF3 GAB1 ERC2 APBA1 BCAS3 S100A8 USP53 NEDD4L KCNIP1 P4HA1 DAAM1 STYXL2 CLEC17A H2BC8 TLE4 SPATA6 TNFRSF10D AKAP7 ATF7IP2 TTC28 PLXNA2 SLC2A5 CACNB4 H1-3 ACTA2 RASSF8 CECR2 ST8SIA4 SRGAP1 SP140 PRDM11 S100Z PTPN14 CD14 CCNH ADGRG5 RNF150 PELI2 CC2D2B GRK5 OXR1 ZNRF1 DLGAP2 MAP2K6 IL1RAP SRBD1 MACROD2 FOXO1 IL1B DAB2IP GNG2 CNKSR3 ZFP36L2 ITPR1 NOS1AP ADGRB3 SMAD6 SMIM35 CSGALNACT1 HESX1 AUTS2 SFMBT2 MRC1 ICA1 BANK1 SH3RF3 HS3ST4 DEPTOR HPSE HIVEP3 PCBP3 P2RY12 CCDC146 PID1 SYT6 GPAT3 DOCK4 OSBPL6 CPA6 IER2 SSBP2 LIMK2 SYNDIG1 XKR6 FNBP1L TRIM72 SLC4A8 TWIST2 CPED1 GNAI1 STK32B ABHD3 NXN PSTPIP2 TSPAN5 SLC22A23 ZBTB16 AMOT PIP5K1B CACNA1D ITGA9 H2AC6 PSMA1 MMRN1 PCED1B ASTN1 KIRREL3 ZNF608 NEK10 CAMK2D PLAC8 ELOVL6 NAALADL2 PROCR ATG7 LYVE1 NCF1 ANKRD22 CDH23 GAREM1 BACH1 ZFP36L1 FOXP2 TPK1 IGF1 SCLT1 AIG1 UBE3D TMED3 NCMAP TANC1 SPTLC3 CX3CR1 ST6GALNAC3 IRS2 SRGAP3 SCFD2 SIGLEC12 PLCL1 ACP3 CPEB4 BEND6 CXADR PELI1 TENM4 TMEM236 P3H2 EXT1 TMED8 LMO7 KBTBD12 BIN1 MAMDC2 VSIG4 PRKCA CALCR NEB STAMBPL1 TMEM131L RUNX1 CENPP TIAM1 RFTN1 IL15RA NCK2 KHDRBS3 NCKAP5 DYSF MCPH1 PLAGL1 RASGEF1C PDE4D SGSM1 ARHGAP24 PGCKA1 LIPC C12orf75 H1-4 NECTIN3 CD226 ST6GAL1 TMEM71 FAM117B DSE ZDHHC14 PTCHD4 LHFPL2 FSCN1

Column: supp_gr.276409.121_Supplemental_Table_S8.xlsx-Microglia_gene_sets-AD_traj_conversion
Caption: Supplemental Material
Genes (9): CA8 TMSB10 KCNMB4 TRERF1 GRID2 JAM2 BICC1 A2M NAV2

Column: supp_gr.276409.121_Supplemental_Table_S8.xlsx-Microglia_gene_sets-AD_traj_late
Caption: Supplemental Material
Genes (126): CHSY3 UST TMEM154 PDE3B PDGFC WDPCP STAT1 RNF24 TBL1X IL21R SOCS6 ARHGAP20 ELL2 FOS PEBP4 ABCB4 STEAP1B FHIT HEG1 PRKCSH SAMSN1 RTTN RGS16 TGFBR1 PDPN PEAK1 RPLP2 ZEB2 PLA2G7 SYTL3 EEPD1 PADI1 IL4I1 ARHGAP42 PDGFB TMEM117 WARS1 PADI2 ARID5B MB21D2 SH3RF1 PLEK TWSG1 SHISAL2A ARHGAP6 FLT1 SDK1 XYLT1 NFKB1 CCL4 SLC2A13 IMMP2L MORC1 PDK4 SLC1A3 GLDN SPP1 ONECUT2 CGNL1 NPL ENPP1 FTL IKZF3 NFKBID OLR1 PRKCB BCL2 CDK6 HDAC9 PFKP H1-2 PDGFA CDKN1A DSCAM EGR3 ZFP36 PANX1 HRH1 EPS8 CD69 CYTH3 PCLO FTH1 CCL3 HIVEP1 LIPG SCIN MICAL2 SLC7A1 CD83 CMPK2 SLC7A5 MGLL FCGBP NFKBIZ TIPE3 NR3C2 TMEM144 RAMP1 CH25H BCL6 IPCEF1 GUCY1A1 GLCCI1 EDN1 ALAS1 MAPK8 TSHZ3 PPP1R14C GAS7 ADGRE5 FOXO3 DENND2B IFNLR1 CACNA1A MYOZ2 INHBA KCNQ3 NIBAN1 IRAK2 SLC2A3 RELB ADGRE2 CCL3L1 LIPA ADAMTS17

Column: supp_gr.276409.121_Supplemental_Table_S8.xlsx-Microglia_gene_sets-AD_traj_early_end
Caption: Supplemental Material
Genes (288): IFI44L CR1 CPVL FPR3 RASSF3 ANXA2 CD9 THRB GALM DOCK5 DOCK1 GALNTL6 QTMAN GK AGAP1 ARHGAP18 TGFBI DUSP10 SH3PXD2A IL1R2 RGS13 ALPK3 MDFIC LGMN IQCK ST18 ASTN2 SLCO3A1 SAT1 CYP19A1 RGL1 CPQ AGPAT4 PTPRG PLAU MRTFB CDK14 HTR7 SULT1C4 TANC2 FAM20C UGCG DPYD PRKN F13A1 ISM1 NUPR1 ITSN1 MAML2 OSM KCNMA1 MAMLD1 TXNIP TBC1D2 UBASH3B AKAP6 PLXNC1 PPP1R15A SNX10 NHS MERTK DPP4 EMILIN2 ADARB1 ALDH1A2 CORO2A ATF3 ERN1 COLEC12 IFIT3 ADGRD1 SIPA1L1 EMP2 SELENOP TRPS1 RAD51B NLN CDR2 NRP2 MAP3K9 LDLRAD3 TEC MSR1 WIPF3 SDS LTBP2 ID2 LPL TMEM51 EML6 JAML ESR1 KLF6 GAS2L3 SDCBP ZBP1 HIF1A SPATS2L FRMD4B SDC2 EPHB1 ABLIM3 TNS1 PBX3 ZNF804A P2RY8 MS4A4E TP63 ME1 FGD5 FAM20A PRR5L CXCR4 RSAD2 CDYL2 EDA ZNF438 SERPINE1 LGALS3 BNC2 MGMT KIF13A FMN1 HERC5 LITAF RAB20 ITGA4 RNF144B STARD13 SGK1 PRKCE CLMN NHSL1 SORCS1 BCL2A1 EPSTI1 SEL1L3 FNIP2 TXK MYO1E TENT5A SLC16A10 RALA HIP1 C5AR1 MT-ND4 CHIT1 LONRF3 SUSD1 APOC1 ZNF704 ANK2 TFRC DGKH NRP1 FAM135B HS3ST2 CLIC4 MX1 ASAP1 BICD1 CPM CD163 HIBADH DNAJC5B SNTB1 CHI3L2 PPARG FARP1 KCNE1 HPCAL1 SRGN RASGRP3 RASGEF1B HS3ST3A1 CYP27A1 EVA1C MYO1D FAM110B ACSL1 ALCAM TOP6BL PIR RGS1 KYNU JUN NCAM1 CCDC170 SALL4 FAM151B MITF PPM1L BCAT1 SPATA7 SLC22A15 HTRA4 GFOD1 GNG12 GCNT1 PGBD5 GPNMB CNGA1 SUPT3H SLC11A1 PDE7B ZHX2 PPM1H CD44 PDE4B SYNE2 CDCP1 MFHAS1 SLC38A6 MT-CYB FGGY PLAUR IL15 MELTF ANOS1 DNAH14 SIGLEC1 ANKH KLF7 PAPSS2 MCUB ABCC3 CLEC5A SLC9A7 RPS6KA2 IQGAP2 SAMD4A ZNF385B TRAF3 NR4A3 FHAD1 MAFB ARHGAP10 RAB7B MAN1A1 DRC8 TCEAL5 ACER3 ALOX15B NCEH1 IER5L MACC1 PGM1 TMEM255A CEBPD HS2ST1 MTCL1 EYA2 PTPRM ITGAD ZNF385D FBXL17 MTSS1 ABCA1 BASP1 MX2 RAB27A GLUL UNC13B CADM1 FAM107B TDRD9 PCSK5 PTPN22 ADAMTS2 FMNL2 DUSP1 GADD45B NEDD9 IGF1R FOXP1 RGCC MCTP1 TPRG1 SQSTM1 GTF2IRD1 TRHDE NAMPT HS3ST3B1 SLC25A43 FOSL2 DGKI SLC2A9 CEMIP2

Column: supp_gr.276409.121_Supplemental_Table_S8.xlsx-Microglia_gene_sets-HOMEO
Caption: Supplemental Material
Genes (12): GPR34 P2RY13 MARCKS MERTK SALL1 TMEM119 PROS1 SELPLG P2RY12 CSF1R HEXB CX3CR1

Column: supp_gr.276409.121_Supplemental_Table_S8.xlsx-Microglia_gene_sets-AD_Srinivasan_2021
Caption: Supplemental Material
Genes (25): PILRA CR1 BIN1 PLCG2 SORL1 RIN3 CD33 HLA-DRB1 ZYX ABCA7 CASS4 GPR141 TREM2 MS4A6A CLU APOE PTK2B PICALM MEF2C IL1RAP SPI1 ABI3 FERMT2 INPP5D CD2AP

Column: supp_gr.276409.121_Supplemental_Table_S8.xlsx-Microglia_gene_sets-HAM_UP_Srinivasan_2021
Caption: Supplemental Material
Genes (46): APOE TSHZ3 SMIM3 PTPRG TIMM8B GAS2L1 S100A4 SLC38A7 CLDN15 FOXP1 ACD TGFBI PLXNC1 ATOH8 VENTX LCK ZNF703 PSTPIP1 TTYH3 GYPC KCNJ5 ARSA EMP2 CBX6 RHPN2 PHETA1 ULK3 DPYD ZNF843 CHCHD5 PPP1R14D SLC17A9 ADAMTS13 ZNF696 RFX2 SECTM1 FBRSL1 LSR IL15 SMAD7 RUNX3 TM9SF1 ADAM8 USP49 STEAP3 A1BG

Column: supp_gr.276409.121_Supplemental_Table_S8.xlsx-Microglia_gene_sets-HAM_DOWN_Srinivasan_2021
Caption: Supplemental Material
Genes (17): ZBTB8B ASTN1 SERPINF1 ZNF532 MOV10L1 CECR2 RIMS2 MEIS1 GRIA2 IGSF10 NIN SELENBP1 TNFRSF21 PTPRZ1 TLN2 ZNF662 GLT1D1

Column: supp_gr.276409.121_Supplemental_Table_S8.xlsx-Microglia_gene_sets-KEGG_CELL_CYCLE
Caption: Supplemental Material
Genes (124): CDK6 ORC1 MAD2L1 ORC2 HDAC1 E2F1 RB1 ANAPC11 GADD45G CDK4 CDC7 MCM6 CHEK1 STAG2 CCNB1 SMAD4 TFDP1 PRKDC SKP1 TFDP2 MYC ATR ANAPC1 FZR1 TTK CCNB2 CDKN1C CDC20 MDM2 SMC3 CCND2 CCNB3 CREBBP CDC23 MCM4 MCM7 CDC14A CDKN2C MCM2 PLK1 CDC26 ANAPC2 CCNA2 CDKN1B RAD21 CCNH CCNE2 CDC45 CHEK2 ORC5 SMC1A CDKN1A ORC6 MAD1L1 GADD45B WEE2 MCM5 SMAD2 CDK7 TGFB3 BUB3 CDKN2D STAG1 CDC27 ATM TGFB1 BUB1B YWHAG CCNA1 CDK1 E2F3 EP300 ZBTB17 CDC6 SKP2 CCND1 ANAPC13 YWHAE E2F2 MCM3 CDC14B ORC3 CDC25C CDKN2A E2F4 WEE1 CDC25A HDAC2 CDC16 E2F5 YWHAQ PTTG2 TP53 ANAPC4 CDC25B RBL2 PKMYT1 ANAPC7 RBL1 ANAPC10 YWHAZ YWHAB GSK3B ESPL1 SMC1B TGFB2 GADD45A CCND3 ORC4 DBF4 SMAD3 CCNE1 SFN CUL1 PTTG1 MAD2L2 BUB1 CDK2 ABL1 RBX1 YWHAH CDKN2B PCNA ANAPC5

Column: supp_gr.276409.121_Supplemental_Table_S8.xlsx-Microglia_gene_sets-KEGG_AD
Caption: Supplemental Material
Genes (163): PSEN1 NDUFB8 ATP2A3 PSEN2 COX5B NAE1 UQCR10 ATP5F1E TNFRSF1A NDUFS5 GRIN2A CALM1 CASP8 MT-CO1 GRIN2C CASP3 NDUFA9 PLCB4 ATP5MC1 NDUFA1 SDHA NDUFA2 GAPDH NDUFB4 MAPK1 UQCRHL NOS1 GRIN2D ITPR3 PLCB2 ATP5PB CALM2 NDUFS6 ATP5PF UQCRFS1 COX5A APH1A SDHB COX4I2 MT-ATP6 MT-CO2 PPP3CA CALML6 SDHC BID EIF2AK3 ATP5MC2 NDUFV1 GRIN1 NDUFA5 MT-ATP8 BAD NDUFAB1 ATP5F1A ATP5PO ATP5MC3 PSENEN NDUFV3 ATP2A1 BACE2 NDUFB5 COX7A2 COX7A2L UQCR11 COX7B2 NDUFB3 NDUFS3 NDUFC2 RYR3 IL1B ATP5PD ADAM17 COX6A2 COX6A1 NDUFA3 PPP3R1 NCSTN IDE COX8A CHP1 COX7C NDUFS7 GNAQ ATF6 CACNA1C ATP5F1D UQCRC2 COX6C NDUFA10 COX6B1 TNF COX7B CDK5 NDUFB6 CACNA1F CASP7 ADAM10 MAPK3 GRIN2B NDUFB9 FADD MME APOE CHP2 APP ATP5F1C NDUFC1 MAPT CDK5R1 FAS NDUFB7 CALM3 MT-CYB CALML5 CAPN2 NDUFS2 GSK3B LPL COX8C CACNA1S ITPR1 CAPN1 PLCB3 NDUFS8 NDUFA7 NDUFB10 PPP3CC SDHD UQCRB PLCB1 PPP3R2 LRP1 UQCRH ATP2A2 APBB1 CASP9 NDUFA6 UQCRQ SNCA COX4I1 COXFA4 APAF1 NDUFS1 BACE1 COX7A1 NDUFV2 CACNA1D NDUFA8 ITPR2 MT-CO3 CYC1 CYCS ATP5F1B NDUFB1 NDUFB2 HSD17B10 COX6B2 NDUFS4 PPP3CB COXFA4L2 CALML3 ERN1 UQCRC1

Column: supp_gr.276409.121_Supplemental_Table_S8.xlsx-Microglia_gene_sets-MG_Markers
Caption: Supplemental Material
Genes (14): NAV3 SIGLEC8 SPRY1 SALL1 RHOB KLF2 BIN1 SLC1A3 CCL4 BHLHE41 ADORA3 TAL1 ADRB2 P2RY12

Column: supp_gr.276409.121_Supplemental_Table_S8.xlsx-Microglia_gene_sets-UP_IN_BLOOD_DERIVED_TAM
Caption: Supplemental Material
Genes (97): IFITM2 HLA-DQB1 THBD CPVL ARID5B GALC HLA-DPB1 GUK1 CD58 RBPJ ATP1B3 ARHGAP18 LMNA MSR1 SLC31A2 OLFML2B HLA-DRB5 PLTP SIGLEC10 FABP5 PLIN2 HLA-F TPM4 GSTO1 ACSL1 HLA-DMB HLA-DQA1 CREM AMPD2 C1orf162 SMIM3 GPR84 IFI30 MTHFD2 FCGR3A PDE4B ZNF267 RNF144B ZBTB16 IFITM3 HIF1A TGFBI RNF149 ENG TYMP TMEM176B RNASE6 PGAM1 LITAF HLA-DRA MAFB PTPN1 HLA-DMA DSE MS4A4A BCL2A1 PPA1 GBP2 TNFSF13 FCGBP TMEM176A TFRC METRNL MS4A6A SOCS3 FPR3 NAMPT SELENOP HAMP PLAUR CD163 PLEK SERPINA1 GNG10 MGAT1 LGALS3BP BHLHE40 TAGLN2 F13A1 NPC2 CTSH DPYD CALHM6 TMEM70 HLA-DPA1 HBEGF HLA-A DUSP2 FILIP1L FOSL2 VAMP8 SDCBP RAB20 HLA-DRB1 RNASE2 LDHA PTGER4

Column: supp_gr.276409.121_Supplemental_Table_S8.xlsx-Microglia_gene_sets-UP_IN_MICROGLIA_TAM
Caption: Supplemental Material
Genes (64): DHRS9 KLF2 KLF6 SOCS6 SPRY1 IFNGR1 PDK4 CCL3L1 ITGAX SPP1 CCL2 CCL4 RGS1 GAL3ST4 BHLHE41 SELPLG CX3CR1 RHOB EGR3 CLEC9A RIN2 ACY3 DOCK8 SHTN1 C12orf75 FGD2 ADGRG1 CH25H IPCEF1 EGR2 JUN GLDN ADRB2 PLA2G7 SEMA6D LPL ARHGAP12 SLC44A2 RBM6 CD83 CCL3L3 SFMBT2 DDIT3 HNRNPH1 HK2 SYNDIG1 EGR1 RTTN CCL4L2 FOS PLVAP SRGAP2 SORL1 CCL3 TSC22D3 SLC1A3 IL6ST DDX3Y CCL4L1 P2RY12 CKB TSC22D2 LYVE1 RPS4Y1

Column: supp_gr.276409.121_Supplemental_Table_S8.xlsx-Microglia_gene_sets-UP_IN_BLOOD_DERIVED_MICROGLIA
Caption: Supplemental Material
Genes (147): CCDC125 DOK3 SIRPB1 TREM1 PMVK MAPKAPK3 BEX4 APH1B CYP27A1 PLAC8 GPR65 SERPINB9 PLBD1 MNDA PMAIP1 PLTP MAP4K1 SLC66A3 MRTFA CIITA COQ10B MXD1 CARD11 FEM1C MALT1 SPTY2D1 ATP8B4 GAB3 HLA-DRB5 ITGA4 NET1 NFIL3 SPINT2 ISY1 RASGRP4 ST8SIA4 FPR3 PDGFC STK17B LYZ TLR5 SYTL3 METRNL EVI2B TIPARP RGS1 AP2A2 HPCAL1 CYTIP RBMS1 OSBPL3 PTPN7 TFEC NR4A3 ALPK1 ST3GAL1 CCR1 STOM CWC25 SAMHD1 CREM IFITM2 IQGAP1 MTHFR CIB1 CXCR4 PRKCH NUP98 RGS18 CYRIA CYTH1 TINF2 DNASE1L1 RELL1 DSE VPS37B FXYD5 PILRB NCOA7 NR4A2 CTDSP1 CLEC9A UNC119 EMB CD40 ESYT1 CD300C TNFSF13 JAK2 PRDM1 TNFAIP2 RIN3 CD74 KLRD1 TMEM123 THBD FAS MTSS1 PLEKHM1 CSF2RB SLC66A2 CCL22 ZC3H12D ARHGAP15 SYNGR2 PLA2G7 GPR132 VOPP1 MYOF ADAMTSL4 SIK1 SH3BGRL LRRC8C SELL TGFBI KYNU CLEC4A PDE8A AOAH ANXA11 TEP1 ARG2 CD93 FGR HLA-DMB BHLHE40 CYBB FOSL2 IL1RN IRS2 RUNX2 PDE4B CXCL16 GYPC PLXND1 NFKBIE GSN DEPTOR MS4A7 PIM1 IL10 MS4A6A CDK2AP2 DCK MEFV HLA-DQA1 S100A11
